Paper: PMC9579712
Source: Rummagene, which extracts columns of genes from supplementary tables. Genes are given as human symbols even where the study used another organism, and not in the table's order.

Column: mmc4.xlsx-ABC-SW_genes-Genes_negatively_associated_with_ABC-SW
Caption: Withdrawal (ABC-SW) subscale36 and 479 genes negatively associated with ABC-SW (Figures S8A and S8B; **Table S3**)  Table S3. Gene expression-trait association tests and summary statistics
Genes (1307): GPR52, SLX4, EFCAB14, HIVEP2, ULK1, AGAP6, MGAT4B, SKI, C2CD2L, TNRC6B, KANSL3, WASHC2C, NEK3, TMEM268, KMT2D, SFMBT2, CNNM3, TNKS, PPP1R13B, POLR2A, GATAD2B, CASS4, MAST2, RPRD1B, NCKAP5L, PKNOX1, CALCOCO1, BCAS3, FOXN3, AGO1, CSAD, SLC44A2, G6PD, ARAP1, GIT1, FAM222B, GLYCTK, SPRYD3, KLHL22, CYP2D7, CCDC170, POLR3A, MYO19, BET1L, EML3, CENPT, PIK3CD, HPS4, MROH1, CRAMP1, ADCY9, ZNF362, ATP11A, EIF4EBP2, SMG9, APOLD1, RECK, NRDE2, RUNX1, KIAA0753, SIAH2, MSI2, MRTFA, TAS2R60, EXOG, ARF3, SLC67A1, FUS, EEF2K, TPP1, DLG2, ZFYVE28, CENATAC, LARP4B, METTL22, QSOX2, ZHX2, PRDM4, ACOX3, TEX261, RNF166, PITPNM2, AOC3, LARP1, ZFHX3, RIPOR1, ITGA9, IL11RA, PRRC2C, MAP3K3, NR1H2, FZR1, NLRP1, CCNI, NCR3LG1, TSC22D1, HERC2, MAML1, MED26, SUGP2, NPEPL1, SMAP2, ZHX3, R3HDM4, ZNF746, NPHP4, CCDC159, MPRIP, ERC1, AP2A1, ZXDB, AMIGO1, ATG2B, CERS4, YPEL3, PPME1, SNRNP200, EPS15L1, DDA1, PHYKPL, ATP13A4, ADCY3, BLCAP, DAG1, PPP6R2, BCL9, STAU1, SMG7, ALG1L2, MEIS1, WDTC1, SF3A1, PEAK1, IDS, PIK3R6, ANXA11, DAP, AOAH, ITGB1BP2, MEF2D, WDR59, KLF7, MED14, VPS13D, FOXJ3, IFT27, SPTBN5, HMBOX1, PLA2G4B, MLLT10, UNKL, PACS2, POU6F1, PRPF40B, CRACR2B, ZNF142, CABIN1, ANGEL1, ZNF500, RABL2B, ZNF384, CTNND1, BAHD1, RPS6KA2, MYO9B, SUSD6, APEX2, PARP6, CHD7, TP53INP2, EPG5, SLC35E3, WDR20, NBEAL2, DNHD1, RNF187, SHC1, FGD3, ZNF341, LRFN1, TET3, NCOR2, FTO, PKD1, DRC4, YTHDF1, GFI1B, TMEM175, IKZF4, URB1, EPN2, DET1, POFUT2, PRICKLE3, BRAF, NOL6, ADARB1, TPCN2, UBE2V1, RASA3, TUBGCP3, TIAM1, SUFU, ABHD2, PTPN18, ARHGEF7, GAREM2, MECP2, MCOLN1, HECTD3, UBR4, SETD5, ST6GALNAC4, FAM229A, PTPN23, NF2, SLC22A1, ATF7, SYMPK, GBF1, FCGBP, ZNF747, TAMM41, CYB5R5, HGSNAT, ANKRD17, TMEM63A, KMT2A, TTLL3, AGPAT1, DNAH1, MRPL10, GYS1, KDM4C, LIMD1, KDM6A, ZNF445, PCNX3, SFSWAP, SRC, FYN, TNRC6A, RFLNB, ZZEF1, ACVR1, KLC1, DIS3L2, MC1R, TCAF2, BABAM2, PPDPF, TSC2, TTF2, POMK, PTCH1, CNTNAP1, PLEKHM1, TRAPPC9, ANKRD6, STARD5, VPS37B, OCRL, DELE1, MAP7D1, DTX4, ZCCHC14, CUL9, POLE, ACACA, SGSM2, DROSHA, TM9SF4, ADNP, GON4L, ACP2, RNF144A, ZFAND3, CREBBP, PRPF8, USP36, FOXK2, ASCC2, CASZ1, ZFPM1, PABPC1, TAF1, CLSTN3, CDK12, PAN2, ADHFE1, HK1, ENDOV, XYLB, EIF4G1, ZSWIM8, RIN3, ANK1, GOLGA8B, MAU2, OGDH, PIK3R5, KDM5C, HECTD4, BMF, VASH1, IFT172, CDHR3, CPT2, CABLES2, EPN1, TNRC6C, SMAD3, LTBP2, GET4, KCNH2, FURIN, PSME3, CELSR1, GLS2, DHRS1, NRF1, PILRB, MLLT6, CIZ1, PHAF1, SIK2, ZNF544, MYH3, B4GALT1, FCHSD1, ZNF70, ATP2B4, SSH1, RAPGEF1, FRMD4A, NOMO1, NRROS, ERP27, NOL4L, CRTC3, DNAH10, RAPGEFL1, NDUFA10, EPOR, IPO13, SMARCD1, TRAM2, PRORP, ZFYVE26, COPS7B, HIPK2, PHF12, LPCAT1, HPCAL1, PRRC2B, TSPAN18, GATAD2A, PTGDS, MTHFD1L, R3HDM2, OSBP, THRA, RAB44, IKBKB, UBAP1L, RPTOR, ZDHHC3, USP30, SMPD4, VENTX, TMEM164, NCOR1, QTGAL, MAPK7, IGF1R, RFFL, ATF6B, POLL, GMDS, TBL1X, GPATCH8, HDAC4, WWP2, MYO1E, NPLOC4, WRAP73, BCOR, BRPF1, AACS, LMF1, VPS26B, E2F4, ARID2, SLC39A11, TMCO6, MGRN1, MAP1A, PLCB2, DGKD, ALS2CL, FAM117A, EVA1C, STRADA, DMTN, GMPPA, TRIM35, MYH9, AFAP1, ZDHHC8, CAD, KDM4B, MBD5, ARAF, DENND2C, DESI1, IRAK1, FLNA, SIDT1, CYTH1, TTLL5, TBC1D17, GPR157, TMEM63B, ADGRA2, GPI, SUPT6H, LRMDA, CHI3L1, ARRB1, DOP1B, NELFA, SON, ERMN, WDR91, TGFBRAP1, ZFP64, SVIL, EMC8, TAS2R5, KAT7, GATA1, DGKZ, TCOF1, TAS2R4, FCHSD2, ZFYVE1, FBXW8, MARK2, CTSA, OSBPL7, FCSK, SPP1, KDM3B, HM13, ZNF517, WWOX, EMC1, TAS2R41, ARL17A, CYFIP2, ACTN1, SPPL2B, XYLT1, NDST2, DCTN1, EFCAB8, MED15, TBC1D22A, EXOC6B, ZNF236, THNSL2, PSMG4, METTL16, DEPDC5, CSNK1D, GALNS, ST3GAL3, LAIR1, TLN1, MANBAL, RBM14, ATXN7L1, DGCR8, UBE2O, IL18BP, LOXL2, ACTB, RAI1, LAPTM5, TENT4A, TANC2, RNF121, RAB5B, CACNA2D2, QRICH1, RASGRF2, NCAPD3, CTNNBIP1, DIDO1, PLCH2, MGLL, CLSTN1, TOM1L2, MTHFSD, ZNF618, SKIC2, EP300, INTS3, AMER1, RBSN, ZNF827, TNPO2, DDB2, ZNF592, RNF38, TTC12, NONO, COASY, SLC29A1, MAP4, GNAS, ABHD4, SMARCA2, ST14, NCOA6, AKNA, KPNA6, SLC38A7, ZBTB16, BAG6, MAP2K5, FOXJ2, PRMT2IP, CTIF, FAHD2A, WIZ, GANAB, MEAK7, ACO2, PPRC1, MAP2K2, CAPZB, NEDD9, ALMS1, HIP1, PI4KA, TBC1D13, CD4, LRRC37A3, CPSF7, PPIAL4G, ZNF831, SERPINB8, GSTO2, POLR2J3, TMCC2, AAK1, ANKS1A, IRS1, FHIP1B, DNAJC11, MAPK8IP3, RUBCN, PLXNA2, SLC9A1, SETD1B, PRDM2, RETREG2, CRTC1, PDE9A, ZBTB4, PIGG, ARID1B, REEP4, SMARCAL1, NEU3, BLTP3A, MAPRE3, MAVS, HIVEP3, VAPB, RGP1, PID1, LRRC28, TMPRSS9, CARMIL2, CDAN1, LRCH3, TAF4, CFAP251, AGO3, SCFD2, ZNF628, L3MBTL1, BICRA, SHARPIN, ANKRD52, PRSS53, KCTD13, TMPPE, SEC31B, SF1, CLEC16A, DNAJB6, CHP1, KRABD3, TRAPPC10, C20orf204, ZNF169, ATOX1, SDHAF2, ERI3, ADGRG5, CNNM2, COMMD9, TSHZ1, RNPEPL1, UBE2I, WDR27, PPFIA1, MCM3AP, NID1, PHRF1, MSANTD1, POLR1G, MFSD6L, DNAJC30, TNS3, PIGO, CBL, ZNF598, GDPD5, ALPK3, CRY2, LIG3, LDLRAD4, BCORL1, MED12, CA2, LRP1, TKFC, XPO7, ANKRD9, AQP1, USP42, TRIM66, PLEKHO2, UBE3B, COG1, MAGEE1, ACAD9, TNFAIP1, LPIN2, SNAP29, SEC14L1, LSM14B, SLC6A8, FMNL3, ABCB8, RAP1GAP2, ABL2, SAP130, IDUA, SEC31A, CCDC9B, SPATA2, SZT2, GAB3, SLC12A4, GTF3C2, ZNF619, WIPI2, ACSF3, CCAR2, ATP2A3, PHC1, SMPD3, SLAMF8, CDC42BPB, CYB5D2, CSNK1G1, TESK2, NRBP1, CIITA, AGO2, WBP2NL, SLC7A5, UNC119B, CEP104, NUP153, AP1B1, AP2M1, DIAPH1, CNOT3, NFATC1, PAK2, CNOT1, LRRC37A, CASP2, PNPLA2, GGA3, GABBR1, SMARCC2, DNAAF5, PLXNA4, ABCC1, ANKMY1, MICAL1, CDC25B, SYNGAP1, CASC3, TGOLN2, FITM2, PCBP2, IKZF1, SRPRA, PPP2R1A, KALRN, NFAT5, STARD9, ARHGEF19, NFATC3, POGZ, VPS39, KCNQ1, ACP6, H6PD, ITPK1, MTG1, TTC31, XCL1, EXOC3, SLC24A1, AMPD3, ARHGAP35, DOT1L, IDH3G, ZNF875, CUX1, SERINC5, ZER1, SKAP1, MAST3, WIPF2, NOTCH2, UNK, NHSL2, UBOX5, FRS3, TUBGCP4, SIPA1, ZNF512B, ARRDC4, LENG8, CARM1, FBRSL1, PLEKHG3, ZBTB20, DCAF5, CRACR2A, ZNF609, RNF122, SLC48A1, NUP93, FMNL1, GTF2I, BCR, MTHFR, C2CD3, GAS2L3, CBX7, AP2B1, TEC, SYNRG, INCENP, RNF26, VAC14, PHF13, FKBP1A, LHPP, XPC, ADGRD1, ATPAF2, DYNC1H1, ARL8A, SCYL1, CTDSP2, BICDL1, CCDC92, UBAP2L, TIRAP, ZC3H18, BRD1, UBE2Z, ARSB, DTX2, AMOTL1, C2CD2, MRTFB, CDK5RAP2, OSBPL5, SSBP3, DDX19B, HPS1, VPS53, CHPF2, ANKRD11, TRAPPC12, FBH1, ATG2A, PRKCE, INO80, RFNG, GORASP2, FBXO31, XAB2, TMEM150A, KAT6B, TMEM127, ZBTB7A, NBPF12, EDEM1, CDK13, KCTD10, IQSEC1, SMG1, MTG2, RREB1, SUOX, FOXK1, RNPS1, SFI1, SDC2, DDX39B, ITPR3, ABL1, CTDNEP1, EDC4, RUNX2, SUPT5H, CEP164, NOD1, NPIPA1, INTS1, TGFBI, BACH2, LCAT, FHIP1A, CBS, UBE2E2, HIRA, TNXB, ABTB3, PCBP1, MICAL2, MAN2B2, ADD1, BTRC, CCND2, HLCS, ZSCAN25, NOL3, SHISA4, DIP2A, CUL7, SLC27A1, BORCS5, FAM120B, XPO5, ZNF335, GLYR1, GALNT10, TTLL4, ZNF652, ADIPOR2, TRIM62, KHSRP, WNK1, CHST14, PFAS, SMYD5, GTF3C1, NSFL1C, ZNF532, SLC35F6, NDE1, BRPF3, HCFC1, ZBED4, TSPYL2, SMARCC1, MTMR12, MED9, PLBD2, TBC1D10B, CAMK1D, CAPN3, ZMYM3, FBXO41, NDOR1, STK36, USP22, ZBTB40, TRIO, UBE4B, CC2D1A, GPR75, MTOR, NOMO2, GLI4, ZNF621, RANBP3, SIN3B, EEPD1, SGSH, CC2D1B, PPP6R1, ARHGAP1, SNX29, SGPL1, WDPCP, MBP, CCDC85C, PDE8A, AIFM2, STIMATE, IP6K1, FKBP8, MDN1, SLC43A1, CNNM4, TRRAP, PRKCA, LZTR1, POLR1A, ARID3B, PELP1, COL9A2, MAPKAPK2, ACACB, TVP23C, PIGQ, PIP5K1C, STON2, COL8A2, NATD1, SRGAP3, GRINA, ADSS1, CLCN6, TNS1, EP400, CAMTA2, HUWE1, FRMD6, BAZ2A, HDAC7, SLC23A2, CLYBL, SCAF8, UBALD2, TBX19, TRAF7, IFT122, KIT, CCDC57, RANBP10, RBM28, CTCF, MYO18A, TBC1D22B, BRD4, GIGYF1, PACS1, ZDHHC14, TBC1D25, TPGS2, TMPRSS13, NFRKB, MZF1, CBFA2T2, DNMBP, FYRD1, CACNA1I, TMEM131L, BRD3, GNA12, SNX9, FAM20C, POU2F2, SH3GL1, TTC28, NKD1, ZXDC, ENTPD5, AOC2, PCIF1, CYB5R3, ETV6, DTX3, NUP210, FAM168A, PSD3, ASXL1, ST3GAL1, NLRC5, PHF8, GAA, SLFN13, NOTCH1, RPAP1, MMP17, ATXN1L, MAPKBP1, KSR1, RNF216, TSC1, MSN, ATXN2L, DLEC1, KLF13, FAM219A, GAS7, ARHGAP17, FBXL18, RDH16, HTT, SEC24C, MICAL3, ARHGAP31, DVL3, PARP4, NPC1, PLA2G6, SLC11A2, HNRNPUL1, GPR135, NAA40, FKRP, FAAH, CREB3L2, ANKDD1A, TEP1, SIN3A, PKP4, PPARGC1B, PRR12, AHCYL2, SLX4IP, RSKR, LRRC37A2, PCNX2, STRIP1, CLASP1, TUBGCP6, RTEL1, SLC23A3, NKX3-1, SBF1, TRAK1, NSD3, CLPTM1, NFX1, FAM120C, TP53, HOMER2, CUBN, SLC35A4, CDIP1, ZSWIM1, TSHZ2, SETDB1, PHKG2, ILK, GOSR2, ATG13, ELF4, CTC1, SF3B2, KLHDC4, MINK1, TAS2R3, RAB1B, MED24, PRRC2A, RNF123, TBC1D10A, NPIPB4, TMEM86B, PUM1, SLC45A3, GOLGA3, TAPBP, NUP188, ACO1, NFATC2, SIPA1L3, BCL2L11, SSH2, NLGN3, WDR81, FAM193A, UBQLN4, PDPK1, TSC22D4, SNX1, KCTD21, CMIP, MORN1, PLXND1, MACF1, PTPRS, ASXL2, SLC36A1, DPP9, PPARD, NBPF3, SCMH1, ELMO1, CPNE2, USF3, PER2, KMT2C, MTR, ABR, DOCK1, SLC7A1, ZNF275, CBX5, SECISBP2, ACIN1, SMARCA4, PRKN, SCAF4, GAK, AMBRA1, MGMT, NR2C2, GSE1, ZMIZ2, HIPK1, NCBP3, SLC6A16, CS, HEG1, ANPEP, DLST, ATXN2, ZFP41, CDRT4, TRIM26, SLC35E2B, DRICH1, ATP2A2, XKR6, VPS26C, PHLPP1, DTNB, ARID1A, HEMK1, RALGPS1, FYCO1, BACE1, ZNF687, PSMF1, UBQLN2, FNBP1, B4GALT3, MARF1, ZC3H12D, PRKACA, LRRC37B, WDR6, ERN1, UCP2, ECHDC2, COLQ, UVSSA, CENPP, ZMYND8, DAPK1, ADAM20, PLXNA1, MSRA, ANKH, RCCD1, PDE4DIP, SAMD4B, PSD4, REXO1, MLYCD, ZDHHC9, MAP2K7, SGSM1, GMEB2, MSTO1, SLC35E1, P2RY2, SEMA4D, MIDEAS, RERE, SEC16A, PHF2, PRDM8, TRERF1, KLKB1, MADD, DLGAP4, SMYD3, DCAF7, SRRM2, PXN, TONSL, KMT2B, TCF20, SLC25A45, SRCAP, LPCAT4, STIM1, TMC8, POU5F2, RFWD3, SLC38A5, STK10, MLXIP, NUAK2, SLC9B2, CIB1, AP2A2, TEX2, WAS, INPP5D, HEATR6, DNAJC16, SARM1, IPO9, TMEM25, FHIP2B, PIEZO1, PI4KB, ZNF629, OPHN1, ARAP3, KIF13B, CRACDL, HAUS7, CLK2, LRIG2, PNPLA7, VAT1, CIC, BTBD9, UBA1, TPCN1, SREBF2, KIF21B, GIT2, SIK3, UCP3, CNOT12, PDPR, SMG6, SCAP, MYO1D, IQCN, INPP5K, SPTAN1, BICRAL, PSKH1, NEDD4L, GID4, SFT2D2, IQSEC2, TCP11L1, PHOSPHO1, RXRB, ZMIZ1, SH3KBP1, PPP1R12C, SELENON, SMC1A, PITRM1, GYPC, TAF15, SLC7A6, FASN, DCAF8, TTC22, RALGDS, SPG7, CCDC88C, TMEM8B, ACER2, YLPM1, BPTF, KDM5B, TMEM94, WASF2, BTBD2, CAMK2G, COA8, TOLLIP, PTPN9, THBS1, SLC12A7, AP1G2, FBXO42

Column: mmc4.xlsx-ABC-SW_genes-Genes_positively_associated_with_ABC-SW
Caption: Withdrawal (ABC-SW) subscale36 and 479 genes negatively associated with ABC-SW (Figures S8A and S8B; **Table S3**)  Table S3. Gene expression-trait association tests and summary statistics
Genes (1433): ETFA, SARAF, CBX3, TMEM126B, BLOC1S2, PPP1CC, CEP20, OSTM1, SOD1, BLOC1S6, PSMG1, MICU2, NSA2, MOB4, HSPE1, IPO7, EMC4, TARS1, NXPE3, RPL24, ZNF616, KRABD5, METTL5, SRSF10, CASP3, ZNF780B, MED30, ZNF799, UTP3, COX7C, ZFP14, SSR2, SMC5, SKA2, SERP1, CD8B2, TDG, HSPA8, TRIM23, ETAA1, KTN1, ACTR6, ZNF222, SAMD9, BZW1, FEM1B, AKIRIN1, COQ5, COX7B, MMADHC, FXR1, SEC62, LSM6, MYL12B, COA6, RBM12B, UBA3, ACAT1, TXNDC9, ZNF675, ZNF184, ING4, ZNF836, PBDC1, DDX21, ATG5, GIMAP4, WDR43, RAB23, SYF2, COMMD6, ZNF354A, TRIP11, CDADC1, PHAX, KGD4, ZNF566, RPL23, SMU1, OBI1, COPS9, NDUFB3, TNFSF10, HENMT1, PFDN5, RPL27, TRIM69, C7orf25, DNAJB4, SNRPB2, FUNDC1, ERLEC1, TIGD7, TMEM167B, UTP23, TMED1, HDAC11, CRLS1, PTPN2, TAF9, MTRES1, SMC4, DCPH1, ANKMY2, ATG12, METTL18, PPP1R8, HARBI1, GCH1, MRPL3, EIF4A2, ZNF708, RPL17, CD69, ZNF594, RPL13A, MRPL51, ZNF354C, JRKL, H4C3, RCN2, COPS4, ANKRD49, GPATCH11, ANAPC16, TIPRL, UFSP2, DYRK4, RBAK, IFIT5, COX6C, DCAF13, GTF2E2, ESF1, GDI2, ASF1A, GMFG, GNL2, ZNF813, LYSET, TAF11, RABL3, SMIM15, RPS15A, SRSF1, EMC7, H4C6, ZNF277, VAMP7, ZNF614, MRPL32, TSPAN31, CHEK2, DHFR2, RPL39, ADO, EIF2A, PPP1R2, STARD3NL, PTRH2, COA3, NDUFS3, ASNSD1, KCTD3, CEBPZ, SNX2, PRPF38A, LIN7C, ZNF45, DHX29, HTATSF1, MRPL52, N4BP2, ACTR10, RPS16, IFI44, XRCC4, AP5M1, CHML, PEX13, GTPBP4, SAXO6, GTF2A2, CSNK1G3, NDUFAF4, CIAO2A, TRMT10C, TRIAP1, METAP2, ADSL, CARD16, ZNF669, IFT74, MRFAP1L1, MAGOHB, COQ7, COMMD3, NDUFB5, S100A8, BCAS2, FAM229B, FRG1, MGAT2, TLK2, WBP4, NIPSNAP3A, ADPRM, PSMB6, COX7A2, XPA, ZNF44, ZNF644, SLC25A46, SMIM26, RSL1D1, SMIM20, AGPAT5, TOPORS, NCBP2, PHB1, AVEN, C6orf120, PPA1, ARL14EP, TMCO1, DNAJC15, CEBPG, RPS11, COPS2, SREK1IP1, CRTAM, SNRPD3, MRPL13, XTBD1, UTP18, SLC25A24, NXT2, ZNF654, CASP8, ENY2, PUS7L, PDCD2, ZNF593, SPOP, MYL6, PIGA, GRK4, KLHL9, RPL3, TFAM, GTPBP8, EIF3H, SAMSN1, GPN3, GOLM2, TTC14, ARLN, CYTIP, PRPF40A, TRMT112, TCEAL8, TADA1, ANKRD12, LDHB, RCC1, TP53RK, ZNF761, MOAP1, NUDCD2, NARS2, HMGB2, DNAJA1, RPL26, EXOC1, RNF6, DHX15, SNRPG, ZNF816, MS4A4A, PLEKHF2, GFM2, CHORDC1, IFT38, GGCT, CAMLG, DUSP12, MORF4L2, STAG1, TOMM7, RBIS, ARPC3, SUMO1, VAPA, RPS3, ZNF583, PGBD4, RPS13, CASP6, COX6A1, LPAR6, HSPH1, ZNF107, CNOT8, CARNMT1, EXOC8, H4C16, STK17A, FSAF1, PNO1, SACS, TMEM126A, TTC1, SPAST, COX17, ZNF253, TIMM23, FAM76A, ZDHHC20, REEP5, SDHAF4, MRPL47, IFT57, ARID4A, EIF3M, ZNF791, OMA1, ZCCHC7, INIP, IFNGR1, ZNF639, VTA1, C1orf216, PCF11, SLTM, DDX50, LYRM2, USP47, BTBD1, ZNF254, PAIP1, WDR89, MAN1A2, BBS10, HSBP1, G3BP2, BNIP2, GIN1, BTBD8, YEATS4, CMTR2, DNAI4, KBTBD6, NASP, ACAA2, SVIP, RRN3, ITGB3BP, RPL21, MRPL27, RPL4, EIF3E, C1QBP, CHMP2B, TMEM60, RGPD2, RECQL, AZI2, PSMA3, CISD1, ZBTB37, IL7, COA7, LIMA1, MFN1, PDCD5, CHUK, COPS5, RPP38, TRNT1, CEP57, SRFBP1, CKS1B, CCT2, HBS1L, FAM76B, TIGAR, ZNF439, MDH1, METTL14, PPP2CA, DNAJB9, ZNF433, TAF5, TCEA1, ATP5ME, ATG4C, ZKSCAN5, GPN1, LYRM4, ZNF436, SDHAF3, LRRIQ3, RPS18, ZBED11, HIGD1A, AIM2, BBS7, MED7, CCDC90B, ZNF24, FNTA, LARP7, RPL35, MIS12, FSIP2, NDUFAB1, ZUP1, CAPZA2, RPS21, COQ10B, MRPL1, LSM1, CASP1, CPOX, API5, PSMB5, DDIT3, EMC2, RPP14, RPL9, BPNT1, MED28, MBD2, COX7A2L, CDKN1B, PPP4R3B, AAGAB, UNC50, PWP1, DNAJA2, VAMP8, C18orf21, TM9SF3, TMEM123, CIAO2B, SAR1B, C1orf74, HMGB1, MORF4L1, ACAT2, ZNF32, MATR3, CLK1, BATF, MPHOSPH10, STEEP1, ANP32E, CKS2, POLE3, STAG2, PSMB1, ALG5, SBDS, SLC25A5, MORC3, TMEM256, TNFAIP8, GSKIP, MRPL44, COPS8, ZNF525, HMGN4, PDCD10, ZBTB6, ATG3, IDI1, HIKESHI, ZNF432, RPS20, LTAP1, ELMOD2, TSNAX, CEP135, COX16, PPP1R15B, ERH, CDKN2AIP, GNL3, DNAJB11, TIMMDC1, APIP, RBM41, TRA2A, GTF2E1, KIAA1586, PSMC2, SF3B1, ATP23, NARS1, CCR9, NOP58, UBXN8, ATP5F1E, NPM3, ZNF721, ZNF37A, ROMO1, MZT1, HINT3, COIL, FAM204A, RPL34, POMP, B2M, RINT1, CUL5, NRAS, GOPC, NPM1, IFI30, GTF3C6, CAPZA1, SNRPE, HSPD1, ZNF605, PPP4R2, STMN1, HSPA4, GPBP1, MIB1, DNAJB1, BBS12, SMC6, PTPN11, COA5, MRPS23, PHF6, TMEM230, LY96, LYAR, MPLKIP, GRSF1, FDX1, RPS24, CDC5L, METTL9, ANKRD26, TMEM70, GIMAP7, INTS10, MTX2, NDUFS5, RABGGTB, ATP11B, PEX11B, C1GALT1C1, ARMC10, EIF2S3, CENPN, CCNC, PM20D2, CSTF2T, RPL41, EAPP, SFT2D3, BRMS1L, ZNF420, TAF9B, OTUD6B, CRBN, RPP40, NOC3L, ZNF484, TASL, RPS23, ZNF546, TMX3, SLC66A3, ZNF443, KBTBD8, GEMIN2, EXOC5, BAG5, RBM39, ZNF124, METTL25, MTNAP1, SELENOT, LACTB, RBMX2, ZNF229, GNAI3, ZFP30, RBM48, NCK1, ZNF557, MOCS2, C14orf119, FKBP4, OTULINL, RSL24D1, DPH3, ARMC1, ZNF322, ZNHIT3, COX4I1, PRDX1, SGO2, ZNF17, HMGCS1, TMEM167A, RAB39B, LSM5, SMIM19, CCNQ, LAMTOR5, HSPA13, SYNJ2BP, BCL2A1, CCT4, MRPS14, ZNF518B, ZNF658, FAM133B, TIMM8B, ARID4B, HSDL1, TSLIG1, MAP10, TIPIN, THNSL1, ZNF283, MTIF2, CNIH1, ATP5MC3, CD2AP, UTP11, MRPS33, ZNF14, DYNLT3, SRP9, WAPL, DEK, PANK1, RTCB, ARL1, DPH5, ARL6IP5, AIMP1, EXOSC9, TMEM59, CNBP, FASTKD1, RAP1B, RB1CC1, NDUFB6, HEATR3, GABPA, NDUFA6, ZNF615, RPSA, NDUFA8, TIMM17A, ISY1, ZNF627, CFAP36, RCN1, ZNF221, PARK7, CASP8AP2, CCNL1, ATP5PF, PDIK1L, SS18L2, ATAD2, VBP1, EEF1B2, MRTO4, GABPB1, ZDBF2, ZNF468, SH2D1A, RPL11, COPB1, PEX2, ABRACL, NFU1, ZNF613, RPS12, NGDN, MAK16, SNX6, RPL7L1, NDUFA9, NAB1, RTRAF, PPIL4, ZBTB41, CCDC112, SNW1, RPL6, UQCRB, CDC42, CEP70, SNRPD1, HACD3, SMIM11, DBI, POLR3GL, GCC2, SF3B6, HMMR, GADD45GIP1, EID2, ZFP69, PRPSAP2, POLR2M, CDC26, ARGLU1, ZNF680, RPL31, FAM220A, TMEM184C, POLR2K, BCCIP, COA4, RBM8A, KLHL7, DHX9, NOL7, ZNF441, TXNL4B, MRPS28, ZNF180, UBTD2, RPS14, ZNF823, HINT1, PPIL1, RFK, DCP2, THAP2, EFCAB7, ZBTB11, TIMCC, ZNF260, YME1L1, CMPK1, MCUB, ACTR3, GGH, BKGD, SKIC8, ACADM, ZNF230, TRAPPC6B, TMEM9B, DENR, SKIL, RWDD1, ERGIC2, RPS7, CWC22, MRPS22, CACYBP, NMD3, MTLN, SAP30, ANKRD37, ABHD10, NUP43, NAA38, SEC61B, NIP7, CGAS, ACSL3, MRPL50, FBXO45, TMA7, OTUD1, DEGS1, ENOPH1, TMSB4X, ZCRB1, EAF2, SLIRP, RPF2, CWF19L2, SSX2IP, HSF2, TPT1, NEDD8, UBE2T, SHLD2, BET1, CNEP1R1, DMAC1, UQCRC2, PRMT9, ZNF501, PSMD14, CD3D, CCNE2, MAPK6, TOMM70, PRKAG1, POLK, NANS, ARL2BP, COG6, PPIA, ZNF226, DRAM2, TUBD1, MRPS16, ATP6V1D, RPL22L1, ZNF480, ZNF227, TWF1, NUDT21, RPL26L1, ATL2, HNRNPC, SERBP1, MRFAP1, TMSB10, BLZF1, OLA1, ZNF141, PPP2R5A, NAT1, STK17B, PAK1IP1, TOMM22, KIAA1143, TAX1BP1, SAMD8, ATP5PB, TCEAL1, UTP6, SUMO2, RPL7, CHMP5, NAE1, H4C13, RPL35A, POLR2H, NUDT15, RABEP1, RPS10, XRCC5, LYRM7, RPS27L, DPY30, ZNF701, PRKACB, RPS9, ING3, SOCS4, MMUT, PLRG1, RSBN1L, CHCHD2, NUDCD1, ACBD3, TIFA, ZNF776, HCCS, ZNF527, RPL15, GTF3C3, ZNF830, WTAP, LAMTOR3, ZBED5, SRPRB, SLC38A2, GRPEL1, SERINC1, LIN9, RPL10A, ATP5F1C, GZF1, GGPS1, P4HA1, CYCS, POLR2B, IMPA1, TMEM41B, TRAPPC2, AHSA1, CD48, EMC6, PSMC3, CCDC121, GON7, UGDH, ZNF426, PHF5A, ZNF555, TSN, TMA16, KRCC1, ABHD3, CLIC1, LSM3, FAU, ZNF268, MAP2K6, PPIL3, TVP23B, FCF1, SDF2, SNRPF, RPS27A, DNAJC8, TCP1, TMEM156, PDIA6, ZBTB35, SUB1, BUB3, CASP4, CEP290, ABHD13, TIGD1, CCDC47, ZNF790, FAM32A, ZDHHC6, SRP72, PYURF, CRLF3, OCIAD1, GEMIN6, ZNF567, LLPH, DNAAF2, H2AZ1, PCGF6, UFL1, CLK4, SEC22B, UQCC4, ANAPC13, ELOC, HELQ, ZNF780A, SMS, KPNA5, EEF1A1, NDUFC1, NT5C3A, GTPBP10, OMG, LRP2BP, CCT3, ZFP62, UQCRH, HYCC1, PSMD10, MTO1, COXFA4, TRMT5, FGFR1OP2, MRPS18C, LRIF1, GLO1, ZNF12, F8, KBTBD7, NFYB, ZNF181, SNRNP25, BTG3, RBBP9, FBXO5, MRPL15, SET, PPID, UBE2V2, ETF1, RAN, TMEM14A, CCDC186, YIPF5, PRMT6, GTF2F2, TMPO, LRRCC1, ZNF622, ATP6V1G1, BRIX1, ZBTB33, PNRC2, HAT1, PMAIP1, ATP6V1C1, NIPSNAP2, COX5B, ZCWPW2, TMF1, SIKE1, TRIM13, MBD4, CDC37L1, GRPEL2, ZNF582, PSMC6, CHCHD1, ZC3H11A, EIF5, RPS29, VDAC3, RPA3, NUP107, UBL5, PSMA5, OXR1, ZNF267, RSRP1, BZW2, SEC61G, AP1AR, C1orf52, TXNDC12, PPCS, RPL32, SRP54, SLC35B3, CWC15, ANKRA2, MIOS, TIGD2, SNX4, SKIC3, PIGK, NDUFA1, DNAJC18, EVI2A, ZNF225, MYNN, YPEL5, MRPL35, HEBP2, DDX1, DNAL1, CCT8, MRPS10, KATNA1, TIMM8A, RPL36AL, ATP5PO, CENPH, MTIF3, ROCK1, NDUFB1, ARPC2, S100B, RNF139, EIF4E, CARD6, ARHGAP11A, CDC40, MALT1, PIBF1, ZNF724, AZIN1, RANBP6, CUTC, ZMYM5, TPMT, ZNF766, NDUFAF1, NOL11, SINHCAF, TAF1D, PTAR1, MAGT1, BIRC2, ECT2, DDX18, TBK1, TAF7, THOC7, HNRNPA1, FYTTD1, MTREX, TMX1, NEDD4, RPF1, UBA2, TRA2B, MINPP1, TM2D3, ZFAND1, CCNB1IP1, ATXN3, RAB11FIP2, CCDC146, CHRNB1, PRDX4, TEFM, CALHM6, UGP2, THAP5, EBLN2, ADD3, TMEM128, ZNF292, TSLIG2, OSTC, PAICS, RPS27, DCAF4L1, RAB29, ZNF681, COMMD8, HSPA1L, GIMAP2, LZIC, KIF5B, FBXO30, PNPLA8, RPL5, AGGF1, RPS8, SLC39A6, ZNF624, TAF13, HSPA14, POLR1F, THAP1, ATP5MK, PAIP2, SLC35A1, RAB8B, MIER1, MTERF1, ZNF350, ZNF189, ZNF28, RLIG1, SMIM30, RPL30, TMEM50B, EDEM3, RAD1, METTL6, SMC2, HSCB, CNIH4, SERPINI1, SRSF9, NUP42, RAD51AP1, EPRS1, RPS6, RHEB, SIRT4, ACTL6A, SEC11A, SNAPC1, SNRPD2, ORC6, NBN, ZNF678, IFIT1, C11orf71, AASDH, MIMS1, GORAB, RPS25, RARS1, PCNA, TSEN15, ZC3H15, GALNT1, ZFP82, PFDN6, TBC1D23, VCPIP1, GPR65, MRPS15, TNFAIP6, TSLIG3A, VRK2, DBT, ATP5MG, BRK1, LSM7, ZNF146, KIFBP, IFI6, EIF2S1, ZNF845, OXSM, USP16, FASTKD4, FKBP3, UQCRQ, MRPS21, CCDC28A, EEF1E1, PTMA, NME1, USP1, RDH14, ZNF92, TXNDC15, ATP6V1E1, INSIG1, SCOC, MRPS7, RIDA, ZNF302, TMEM14C, WDR5B, DRG1, POT1, GSTO1, SUCLA2, ATG4A, ZNF879, ECHDC1, ZCCHC10, ZNF765, MAGOH, GLRX, CALM2, CCDC43, VCF2, RPLP0, FAM174B, CMAS, CCT5, SMARCA5, BORCS7, SMC3, DBF4, ZNF829, ESCO1, RLIM, ITGB1BP1, ZNF670, GLCE, TPRKB, VMA21, RLF, LEMD3, TOR1B, EEF1D, MRPL18, STARD7, ZNF569, PFDN4, ITM2A, MRPS35, BAZ1A, DR1, MLH3, MYL12A, HNRNPA1L3, ADH5, MSL3, HMGN1, ABCE1, ATP5MJ, RIOK2, ABRAXAS1, EIF2S2, M6PR, ZNF112, ZNF197, CENPQ, PSMA7, ATAD1, UTP14C, TM2D2, RNF146, IFRD1, THUMPD1, ZBED8L, SLC39A10, SLC25A33, ZMAT2, SELENOH, VHL, NMI, CLEC2B, RPAP3, ILF2, RNF7, USO1, CCDC138, UBE3A, IGBP1, CETN3, TOMM20, RPL22, PDP1, FBXL3, ZNF417, UGCG, RBM18, HAUS3, DARS1, H4C2, PPP4R3A, TTC32, TMED2, MRPL33, BIRC3, TTC33, DYNC1I2, THAP12, CEP19, LIG4, SLC30A5, GPATCH2, NDUFA2, HNRNPH2, CEP162, MSANTD4, ZBTB1, BCDIN3D, TIMM9, RPL37, HMGN3, CAND1, CCT6A, ZHX1, SRSF7, PSMA4, DNAJC9, TBCA, TAFA1, APC, ZNF510, DPM1, TSPAN3, PRELID3B, CDV3, LSM11, SLF1, RIOK1, UMPS, FBXO8, UQCR10, HTATIP2, MTRF1, RBBP8, MTHFD2, TYW3, SLU7, CHCHD3, ST7L, PPP2R3C, KLHL12, UQCRFS1, AFTPH, ZNF22, HAUS1, NIFK, GTF2B, GHITM, KRR1, MCTS1, MRPL58, ABCB7, SAMD9L, CLNS1A, C3orf38, EXOSC8, SENP5, SELENOS, NUP37, UFM1, SRSF3, ZNF136, GOLGA4, SSB, ZBTB14, ZNF431, SNRNP48, PCMT1, DNAJC10, CPSF3, MRPL57, GLUD1, INTS13, PPIG, RPL27A, ZCCHC17, BAG2, MRPS31, RNF2, UBE2N, CBFB, SLC33A1, ZNF571, ZNF121, ZNF138, ODR4, PSMB7, FIGNL1, ZCCHC9, ESCO2, C11orf58, ZBED8, NEDD1, CCDC59, TXNDC17, MTDH, SFR1, FANCE, DNTTIP2, SCAMP1, NDUFB2, RAP2A, MTRF1L, RPS3A, HSP90AA1, RAP2B, RSRC2, COX14, MRPL39, NDUFA5, ATP5F1A, NKAPD1, SRP14, MIER3

Column: mmc3.xlsx-PPI-node1
Caption: and 42 overexpressed genes associated with class II mutations (FDR < 5%) (Figure 2A; **Table S2**)  Table S2. Differential gene expression summary statistics and functional enrichment results
Genes (104): GNLY, PANX2, PRF1, BMPR1A, HSPH1, AMOTL1, PPP2R2B, CLTCL1, BRD1, BMAL1, KIFC3, CHST12, PARVB, DGKQ, NUP43, MCAT, CIMAP1B, PTCH1, GLIS3, PODXL2, WHRN, MEIS1, SCO2, CELSR1, ALG12, NKG7, NCAM1, GRAMD4, RAB34, ADCY9, KRT18, FRMD6, L3MBTL4, PARVG, APOBEC3G, CADM1, PAICS, DOK2, RABL2B, ARPP21, TRMT5, ANO5, KLHDC7B, PACSIN2, CCL5, COCH, SBF1, IL2RB, KALRN, TBC1D22A, FCRL6, KIF5C, CERK, ARFGAP3, FGFBP2, KIF21A, CTSW, TPST2, COL6A2, DLG5, PLXNA2, HCST, NUP50, TBX21, VPS26B, LMF2, SLITRK4, MAPRE3, NAALADL1, ADHFE1, SLC12A4, WLS, MCUB, PDE4A, PTP4A3, PTPRM, FEZ1, RADX, ARSA, PIM3, AGMAT, ENPP5, NCR1, MAPK11, ERBB2, POLR2D, TTLL1, MYO6, ATL1, TNFRSF18, FAT4, NCAPH2, HHAT, ABCB7, LLGL2, PPARA, S1PR5, AFDN, CRELD2, CACNA1I, ATXN10, CX3CR1, MATK, CLIC5

Column: mmc3.xlsx-PPI-node2
Caption: and 42 overexpressed genes associated with class II mutations (FDR < 5%) (Figure 2A; **Table S2**)  Table S2. Differential gene expression summary statistics and functional enrichment results
Genes (104): NKG7, HCST, NCAPH2, SBF1, KIAA0930, FAT4, PDE4A, PTPRM, PHLDB2, ARK2C, TTC12, RASSF1, PACSIN2, FCRL6, TRPM4, NCAM1, NECTIN3, ERBB2, REEP4, PTCH1, TTLL1, PRF1, CRELD2, TPST2, TUBGCP6, WNT10B, PDE8A, IL2RB, PARVG, PTPRN2, COLQ, SAMM50, ZNF365, DGKQ, TBX21, GNLY, PRKN, PLCD1, POLDIP3, TYMP, CIMAP1B, TNFRSF18, PPP6R2, LMF2, PIM3, EVA1C, RGS9, SELENOO, FRMD6, SPON2, PLXNB2, TMEM121, CX3CR1, RABL2B, TTLL12, KIF21A, SASH3, FGFBP2, OTUD7B, SLC4A4, MCAT, IGFBP3, AFDN, MEIS1, MATK, NTNG1, KRT18, PGM2L1, TRABD, PPARA, TJP3, S1PR5, VPS26B, CERS6, PLXNA2, MNMIP1, POLR2D, WWC2, MAPK11, TRMU, KIF5C, CYB5R3, ABRAXAS2, TSPO, TNFRSF4, PPFIA3, PPP2R3A, NCR1, LCN2, NUP50, MAPRE3, ENPP5, ZBED4, TBC1D22A, SYNE1, WLS, CCL5, MYO6, SCO2, TAF4B, PPP2R2B, ZDHHC15, RNLS, LLGL2
